Source: Rummagene, which extracts columns of genes from supplementary tables. Genes are given as human symbols even where the study used another organism, and not in the table's order.

Genes (7): MLXIPL APOC3 LPL PDE4D GCKR ALOX5AP APOA5
Column: gm185.nxml--Gene

Paper: PMC3092115
